Paper: PMC8960760
Source: Rummagene, which extracts columns of genes from supplementary tables. Genes are given as human symbols even where the study used another organism, and not in the table's order.

Column: 41467_2022_29336_MOESM6_ESM.xlsx-Sheet1-Unnamed_1
Caption: Analysis of RNA-seq data revealed 22**4**  Supplementary Data 4
Genes (48): BAZ1B PHIP ARHGAP26 RB1 CBFB HOXA10 PTPRA XPO1 RBM15 MEIS2 KMT2C CPSF6 ZEB2 MSI2 FUS HOXA11 ELK3 PICALM BMP2K RUNX1 AFF1 ANO10 STAG2 BCR IKZF1 SET KAT6A NUP214 NIPBL ATG16L2 SEC16A CBFA2T3 DNM2 DDX3X TCF3 TNRC18 MLLT10 NUP98 KMT2D KMT2A PRKAG2 CAPN10 MLLT3 KDM5A HNRNPH1 SIK3 OGFR ETV6

Column: 41467_2022_29336_MOESM6_ESM.xlsx-Sheet1-Unnamed_6
Caption: Analysis of RNA-seq data revealed 22**4**  Supplementary Data 4
Genes (62): PLXNC1 TCF3 FUS NUP153 NUP98 ATIC HEATR3 ERG RUNX1T1 BAZ2B TENT4B TOP3A NSD1 ACTR3B AFDN SETBP1 ELL SCN4B DENND5A FAM174C ETV3 GLIS2 MLLT1 SMARCA4 ETV6 HOXB9 PRRX2 KMT2A NEBL MYH11 SEPTIN6 STXBP4 CREBBP UBE3C NUP214 DSCAML1 POLR1F ABL1 MLLT11 SEPTIN9 LMBR1L CUEDC1 DEK HOXD10 AFF1 HOXA10 BUD13 FAM168A IKZF1 NIPBL HOXA9 MLLT10 TNRC18 MRTFA ITPR2 SGCG KDM5A NOTCH1 MLLT3 ZNF512B ARHGEF6 ADRM1

Column: 41467_2022_29336_MOESM15_ESM.xlsx-Sheet1-Supplementary_Data_12_Associations_between_driver_mutations_and_event-free_survival; 41467_2022_29336_MOESM16_ESM.xlsx-Sheet1-Supplementary_Data_13a_Univariate_Cox_analysis
Caption: Survival analysis revealed driver genomic aberrations associated with patient prognosis (Supplementary Data **12**)  Supplementary Data 12
Genes (26): ASXL2 ASXL1 KMT2C WT1 CCND2 KDM6A DHX15 KIT KMT2D NRAS JAK2 JAK1 NF1 RAD21 CEBPA MGA DNM2 GATA2 UBTF NPM1 KRAS CSF3R SETD2 PTPN11 TP53 JAK3

Column: 41467_2022_29336_MOESM8_ESM.xlsx-Sheet1-Unnamed_8
Caption: next identified a total of 975 nonsynonymous sequence mutations affecting 305 genes (Supplementary Data **6**)  Supplementary Data 6
Genes (304): TET2 CAD MELK L2HGDH NIN BCKDHB DROSHA MSH2 ASNSD1 ENC1 TCF7L2 PDS5B EZR RBM10 ATP7B RAD51B KDM6A ERICH1 CHD7 KMT2C CEBPA FPGS PTPN11 TMCC2 TMCC1 NOTCH2 MLLT10 WT1 PPP6C JAK3 KDM5C LDLR IL10RA NT5C2 XPO1 RLIM FURIN CHD4 EIF2B2 KIF14 RTTN PAX5 SP140L PBRM1 PMPCA XPO5 HMBS GNAI2 VHL DNMT3A MED12 SGSH IFT172 MYO1G COQ7 CCND3 GGA2 ISOC2 PER2 HSD17B1 TP53 SETD2 DNM2 GATA1 CCNE1 CCND2 SERPING1 ZEB2 HPS6 FHDC1 ERG HADHB MYOM1 ZDHHC7 ZBTB7A BCOR EOMES UBASH3B KDM6B PIK3R1 ACSL3 CREBBP BCR BRCA2 DHX9 ITFG2 IDH1 TKT PHIP MUTYH GFI1B HSD17B4 MSH6 WASF2 RNPC3 NOTCH1 GSE1 ME3 ATRX ASXL1 CYRIB DYNC2I1 AKAP13 GNAS DYSF ZNF644 SF1 TCP11L2 DICER1 NCOR1 SPRED2 SIN3A ZFP36L2 MTOR MYB RARA GAK SPOCK1 BARD1 CSF3R TGFBR2 AP5Z1 FGFR3 PHLPP1 SMAD4 DARS1 MGA PIK3C2A MEF2D DDX3X NUP98 SETBP1 ASXL2 UBTF U2AF1 ZNF217 ATM WDFY4 EZH2 SH2D3C NLRC5 REV1 IDH2 KMT2E DNAJC13 MEF2B WAC SH3TC1 CTNNB1 KMT2A BAZ1A LATS2 NSD1 LNPK CCND1 GIGYF2 INVS RFXANK CD74 RAF1 CEP152 SLK SOCS6 THSD7A APC CEP41 ABCD1 IKZF1 STAT3 WRN TFIP11 PRPF31 ARID1A CCT7 FLT3 PRKDC OR2L13 NPM1 TCF3 ARID1B ATP6V1C2 STAT5B PINK1 KDM5A KLHDC2 ARID2 TSC2 SLC5A3 GATA2 ZNF222 SMC1A TBC1D1 KPNA5 UBR5 TRRAP MPL MYH9 PML SIRPB2 SH2B3 NANS H2AZ1 PKD2 CSF1R CAMSAP1 MDH2 ABCB1 GALNS RAC2 DIS3 SCFD1 NUP205 MLH1 COL14A1 ZNF337 RAI2 SPI1 TFDP1 MAP3K4 KMT2D VCP SDHA GNPTAB FBXW7 NTRK1 MAPKAP1 URB1 NSF PHF6 DNAH1 IKZF2 PTEN RUNX1 RASGRP2 AKAP9 KDM2B MACROD1 TLN1 SMC3 WDR62 IPO5 KIAA1586 DHX15 CHERP ECPAS GBE1 RB1 PRKCSH HAPSTR1 GGPS1 TET3 KMT2B NRAS CLN5 NFE2L2 HERC2 HDAC9 PRKCB DGCR8 USP9Y GOLGA3 SNU13 ASIC1 TBL1XR1 TLCD4 BRCA1 KRAS BRAF RNF4 SELP PMM2 NUP214 KIT LZTR1 SUZ12 MMUT STAG2 COL5A2 NIPBL GP9 TLR1 SETD1B CDKN1B SBF1 TPP1 ITGA4 RAD21 CNOT3 MYC PTPRC NF1 MFN1 NCAPD2 BEST1 JAK1 JMJD7-PLA2G4B RIOK1 JAK2 PRODH SDCBP SPOP BDP1 MRTFA ETV6

Column: 41467_2022_29336_MOESM14_ESM.xlsx-Sheet1-Supplementary_Data_11_Pairwise_association_between_driver_genes
Caption: exclusively mutated (P < 0.05, two-sided Fisher’s exact test) (Fig. 3b and Supplementary Data **11**)  Supplementary Data 11
Genes (27): DNM2 CBFB FLT3 PTPN11 NUP98 RUNX1 MLLT10 JAK2 CBL GATA2 KIT CCND2 IKZF1 CEBPA KDM6A ASXL2 ETV6 FUS CSF3R KMT2A DHX15 RAD21 KRAS ASXL1 JAK1 ERG CREBBP

Column: 41467_2022_29336_MOESM14_ESM.xlsx-Sheet1-Unnamed_2
Caption: exclusively mutated (P < 0.05, two-sided Fisher’s exact test) (Fig. 3b and Supplementary Data **11**)  Supplementary Data 11
Genes (35): WT1 TP53 DNM2 FUS KRAS ASXL2 CBFB MYC KIT NUP98 NF1 RUNX1 MGA KMT2D JAK2 CBL ERG MLLT10 KDM6A UBTF NRAS KMT2A CEBPA KMT2C PTPN11 DHX15 NPM1 CSF3R FLT3 JAK3 GLIS2 IKZF1 JAK1 GATA2 RAD21

Column: 41467_2022_29336_MOESM10_ESM.xlsx-Sheet1-Supplementary_Data_8a_Comparison_of_mutation_frequencies_in_AML_between_East_and_West_population; 41467_2022_29336_MOESM11_ESM.xlsx-Sheet1-Supplementary_Data_8b_Mutation_composition_in_different_age_groups
Caption: test, Q: FDR-adjusted P. Exact P and Q values were present in Supplementary Data **8a**  Supplementary Data 8a
Genes (14): WT1 TET2 GATA2 CEBPA KIT ASXL1 FLT3 CSF3R KRAS ASXL2 NPM1 JAK2 PTPN11 NRAS

Column: 41467_2022_29336_MOESM13_ESM.xlsx-Sheet1-Supplementary_Data_10_Driver_genes_and_the_associated_pathways
Caption: identified in 93 genes were grouped into six pathways (Fig. 3a and Supplementary Data **10**)  Supplementary Data 10
Genes (93): SDHA U2AF1 GATA2 PTEN ETV6 MED12 ZBTB7A SUZ12 ABL1 NUP153 MRTFA KRAS NIPBL CCND2 TET2 TP53 APC XPO1 SMC1A IKZF1 JAK2 JAK1 RUNX1 TBL1XR1 KIT PHF6 ADRM1 RB1 MGA KMT2C SMC3 NPM1 GLIS2 BRCA2 DNM2 FLT3 CREBBP CSF3R IDH1 DHX15 MUTYH DNMT3A BRAF SH2B3 PIK3R1 ASXL2 KMT2D HOXD10 NUP214 CCND3 BCOR NOTCH1 ERG CEBPA JAK3 ZFP36L2 IDH2 CBFB HOXA9 STAG2 ASXL1 HOXA10 NUP98 EZH2 FUS MPL UBTF PTPN11 FBXW7 KMT2A RAD21 ATM KDM5C STAT3 NF1 ARID2 KDM6A CBL GATA1 SMARCA4 BARD1 MSI2 MSH2 SETD2 MLLT10 MSH6 LZTR1 SPOP SPRED2 NRAS WT1 CNOT3 MYC

Column: 41467_2022_29336_MOESM7_ESM.xlsx-Sheet1-Unnamed_1
Caption: from each case. Results demonstrated that our analysis of tumor-only RNA-seq data successfully identified 8**5**  Supplementary Data 5
Genes (18): PTEN NOTCH1 FLT3 TP53 USP7 EP300 FBXW7 KMT2C RPL22 CTCF NSD2 NR3C1 KDM6A IL7R PHF6 KRAS NRAS SH2B3
